Source: Rummagene, which extracts columns of genes from supplementary tables. Genes are given as human symbols even where the study used another organism, and not in the table's order.

Genes (5): ANO1, CYP1B1, DAPL1, DDC, RIOK3
Column: Table_11.xlsx-Sheet1-Supplementary_Table_11_five_FAM-score_related_genes
Caption: RIOK3 were screened based on their minimum lambda values ( Supplementary Figure 2 , **Supplementary Table 11**)  Click here for additional data file

Genes (33): AGMAT, ANO1, ARHGAP22, ARMC10, CBLN3, CHCHD3, CYP1B1, DAPL1, DDC, DEPDC1B, ESAM, FZD4, H3C13, H4C16, HEYL, HOXB2, ITGA7, ITGB1, ITIH1, KRTCAP3, MFGE8, MOGAT3, MYH11, NPR3, NREP, PITX2, POU5F1, PRSS35, RIOK3, STPG1, TSPAN3, WDR4, ZNF362
Column: Table_10.xlsx-Sheet1-Supplementary_table_10_the_34_genes_in_intersection_of_3_parts_of_DEGs
Caption: three parts of DEGs were recognized as potential candidate genes ( Figure 3B ; **Supplementary Table 10**)  Click here for additional data file

Genes (157): AADAT, ACAA1, ACAA2, ACADL, ACADM, ACADS, ACADVL, ACAT2, ACO2, ACOT2, ACOT8, ACOX1, ACSL1, ACSL4, ACSL5, ACSM3, ACSS1, ADH1C, ADH7, ADIPOR2, ADSL, ALAD, ALDH1A1, ALDH3A1, ALDH3A2, ALDH9A1, ALDOA, AOC3, APEX1, AQP7, AUH, BCKDHB, BLVRA, BMPR1B, BPHL, CA2, CA4, CA6, CBR1, CBR3, CD1D, CD36, CEL, CIDEA, CPOX, CPT1A, CPT2, CRAT, CRYZ, CYP1A1, CYP4A11, CYP4A22, D2HGDH, DECR1, DHCR24, DLD, DLST, ECH1, ECHS1, ECI1, ECI2, EHHADH, ELOVL5, ENO2, ENO3, EPHX1, ERP29, ETFDH, FABP1, FABP2, FASN, FH, FMO1, G0S2, GABARAPL1, GAD2, GAPDHS, GCDH, GLUL, GPD1, GPD2, GRHPR, GSTZ1, H2AZ1, HADH, HADHB, HAO2, HCCS, HIBCH, HMGCL, HMGCS1, HMGCS2, HPGD, HSD17B10, HSD17B11, HSD17B4, HSD17B7, HSDL2, HSP90AA1, HSPH1, IDH1, IDH3B, IDH3G, IDI1, IL4I1, INMT, KMT5A, LDHA, LGALS1, LTC4S, MAOA, MCEE, MDH1, MDH2, ME1, METAP1, MGLL, MIF, MIX23, MLYCD, NBN, NCAPH2, NSDHL, NTHL1, ODC1, OSTC, PCBD1, PDHA1, PDHB, PPARA, PRDX6, PSME1, PTPRG, PTS, RAP1GDS1, RDH11, RDH16, REEP6, RETSAT, S100A10, SDHA, SDHC, SDHD, SERINC1, SLC22A5, SMS, SUCLA2, SUCLG1, SUCLG2, TDO2, TP53INP2, UBE2L6, UGDH, UROD, UROS, VNN1, YWHAH
Column: Table_1.xlsx-Sheet1-Supplementary_Table1_158_FAM-related_genes
Caption: total of 158 FAM-related genes were obtained from the Molecular Signatures Database (MSigDB) (http://www.broad.mit.edu/gsea/msigdb/, **Supplementary Table 1**)  Click here for additional data file

Genes (1001): A2M, AASDHPPT, ABCC3, ABCC5, ABCC8, ABCF2, ABCG8, ABHD13, ABO, ABRA, ABTB1, ACBD6, ACD, ACP1, ACSL4, ACSM6, ACTBL2, ACTN1, ACTR1A, ACTR3B, ACVR2A, ADCK2, ADCY10, ADCY2, ADCY7, ADGRG6, ADK, ADSL, AFG2A, AGBL5, AGMAT, AGPAT5, AIPL1, ALDH1A1, ALDH4A1, ANKRD22, ANKRD54, ANO1, ANPEP, ANXA2R, AOAH, APBB3, APOM, APP, AQP2, AQR, ARFGAP2, ARFGEF3, ARFIP2, ARHGAP12, ARHGAP22, ARHGAP8, ARL5A, ARL6IP6, ARMC10, ARSF, ARX, ASAP3, ASB15, ASGR1, ASNSD1, ATF7, ATP11A, ATP11C, ATP1B3, ATP6V1E2, ATP6V1F, ATRAID, ATXN10, AURKA, AVPR2, BBOX1, BCL7B, BCO2, BEND5, BET1, BOLA2B, BRINP3, BRSK2, BTBD16, BTBD17, BTD, BTN1A1, BTN3A2, BTNL9, C12orf60, C1orf115, C20orf173, C2orf69, C3orf62, C6, CA12, CA8, CA9, CAAP1, CABYR, CALHM3, CAMK4, CAP1, CAPZA2, CARD6, CARNMT1, CAT, CBFB, CBLL1, CBLN3, CBX3, CBX8, CBY1, CC2D1B, CCAR2, CCDC134, CCDC144A, CCDC170, CCDC50, CCDC60, CCDC9B, CCN6, CCND1, CCNE1, CCNY, CCR2, CD151, CD164, CD320, CDC20B, CDC50B, CDK4, CDK5, CDO1, CEACAM8, CELA3B, CENPA, CENPH, CENPM, CEP170B, CFAP206, CFAP263, CFAP53, CFL1, CHCHD2, CHCHD3, CHCHD5, CHD3, CHD9, CHRNA3, CHRNA7, CHRNB1, CHRNB2, CIAO2B, CIMAP1C, CKAP4, CLDN14, CLDN17, CLDN5, CLDN9, CLK3, CLPP, CNDP2, CNR1, CNTF, CNTN2, COA1, COA4, COA6, COL4A4, COMMD3, COMMD4, COPRS, COPS6, COPS8, COX18, CPOX, CPS1, CPSF3, CREBL2, CRELD1, CRY2, CSAD, CSAG1, CSAG2, CSRP1, CSTF1, CTAG1A, CTAG2, CTDSP2, CTNNAL1, CTSV, CUL1, CXCL3, CXCR6, CXXC1, CXXC5, CYB5B, CYB5R5, CYCS, CYLC1, CYP1B1, CYP3A43, CYP4V2, DAPL1, DBF4, DBI, DCK, DDC, DDX18, DDX19A, DDX28, DDX46, DEFB135, DEPDC1B, DESI1, DHPS, DKC1, DLEU7, DLGAP2, DMAP1, DMPK, DNAJB2, DNAJB6, DNAJC1, DNAJC16, DOCK8, DPH3, DSC2, DSCAML1, DSG2, DSP, DUOXA1, DUSP10, DYNLL2, DYRK4, ECHDC2, EEF1A1, EGFL8, EGLN3, EIF2S2, EIF3D, EIF3K, EIF4A2, ELOF1, EML3, ENOPH1, ENOX2, ENTR1, EPHB6, EPO, EPOP, EPS8L1, ERCC4, ERCC6L, ERCC8, ERH, ERN2, ERP27, ESAM, ESCO2, ETS1, EXOSC5, EZH2, F11R, F3, FAM209B, FAM219B, FAM229B, FAM32A, FANCA, FANCB, FASTKD4, FBXO32, FGA, FGF13, FGF22, FGFR2, FIS1, FITM2, FKBP1B, FKBP5, FLII, FLVCR1, FMOD, FNDC11, FOLR3, FRMD3, FRZB, FTCD, FTL, FZD3, FZD4, GABRP, GAK, GALNT11, GATC, GATM, GBA2, GCC2, GCKR, GCSH, GDF5, GGACT, GIMAP1, GIMAP2, GIMAP7, GINM1, GINS2, GINS3, GMCL1, GNAQ, GNL3, GNPDA1, GOLPH3, GOLT1A, GOT2, GPBP1L1, GPIHBP1, GPM6A, GPR101, GPR143, GPR146, GPR15, GPR151, GPX6, GRAMD1B, GRAMD2B, GRIA4, GRIN1, GRK7, GRM8, GRPEL1, GSTA5, GSTM2, GTF2E2, GZMB, H2BC26, H3C13, H4C16, HAUS4, HEATR1, HEBP2, HEYL, HGF, HID1, HMGXB4, HOXB2, HPS4, HRH3, HS6ST3, HSBP1, HSD17B10, HSD3B7, HSDL2, HUS1, IDH3G, IFFO2, IFI44, IFT140, IGSF5, IL10, IL11, IL13RA2, IL20, IL5, ILDR1, IMMP2L, ING4, INIP, INSM1, INTS10, INTS6L, ISL1, ITGA7, ITGB1, ITIH1, ITPKC, KANK2, KARS1, KCMF1, KCNB1, KCNK6, KCNMB2, KCTD12, KCTD14, KHDRBS3, KHK, KIF19, KIR2DL4, KIR2DL5A, KL, KLK1, KLK11, KLK14, KRAS, KRR1, KRT17, KRTAP19-2, KRTAP4-7, KRTCAP3, KSR1, KTI12, LAGE3, LAP3, LAS1L, LBR, LCE2A, LDLRAD1, LECT2, LGALS7, LHX8, LIMK1, LMBR1, LMBRD1, LMO4, LRP5, LRPPRC, LRRC26, LRRC28, LRRC61, LRRIQ1, LRRN2, LRRTM1, LSM12, LSM3, LSM5, LUC7L, LY6G6D, LYAR, LZTR1, LZTS2, MAD2L2, MAGEA1, MAGEA12, MAGEA2B, MAGEA6, MAK16, MALSU1, MAMDC2, MAOB, MAP3K20, MAP3K6, MAPK3, MAPK8, MARCKS, MARF1, MASP1, MAT2A, MATN2, MBD2, MC5R, MED26, MED30, MEMO1, MEPCE, METTL9, MFGE8, MFSD12, MIA2, MIB2, MINDY4, MIPEP, MOGAT3, MORN3, MPHOSPH6, MPP7, MRPL11, MRPL20, MRPL30, MRPL32, MRPL33, MRPL40, MRPL50, MRPL55, MRPL58, MRPS12, MRPS15, MRPS2, MRPS23, MRPS24, MRPS33, MRTFB, MS4A8, MT1A, MT1E, MT1F, MT1G, MT1H, MTAP, MTHFD1, MTMR11, MTSS1, MUS81, MXD4, MYH11, MYO15A, NABP2, NAE1, NBEAL1, NCAPG2, NCAPH2, NDRG1, NDUFA1, NDUFAF8, NDUFB2, NDUFB3, NEDD4, NEDD9, NEIL1, NEK4, NENF, NET1, NEURL1, NEUROD2, NFYB, NHERF2, NIPA2, NIPBL, NISCH, NKAIN2, NKAP, NKRF, NLRP4, NOB1, NOL11, NOL4, NOM1, NOPCHAP1, NOXA1, NPR3, NQO2, NR1H4, NRAP, NREP, NRK, NSMCE1, NTN4, NTRK3, NTS, NUDCD1, NUDT1, NUP42, NUP50, NUP54, NUP58, NUTF2, NXF3, NXPE2, NXT2, ODC1, OMA1, OR13C4, OR1B1, OR1L8, OR2A42, OR2A7, OR2J3, OR2M5, OR2T10, OR2T4, OR4B1, OR4C45, OR4F15, OR4F21, OR4K17, OR51B5, OR5AN1, OR5AR1, OR6B2, OR6N1, OR8H3, OR8U1, OSER1, OSGIN1, P4HA2, PAAF1, PACRGL, PAGE1, PAGR1, PALD1, PANK3, PAQR3, PAQR7, PARD6B, PARK7, PARL, PAXIP1, PBK, PCDHAC2, PCLAF, PCLO, PDCD5, PDCD6, PDCD6IP, PDE2A, PDK3, PEAR1, PFDN2, PGAP4, PGGHG, PGLS, PGLYRP2, PGRMC1, PGRMC2, PHF1, PHF19, PHF21A, PHLDB1, PI4K2B, PIAS3, PIERCE1, PIGF, PIGL, PIGX, PIK3C2B, PINX1, PIRT, PITX2, PJA2, PKDCC, PKN1, PKN2, PLAA, PLAAT1, PLCL2, PLD3, PLD6, PLEKHA3, PLG, PLK4, PLVAP, PMPCA, PNMA1, PNMA3, PNO1, PNPLA2, PNPT1, POFUT1, POLA1, POLB, POLD2, POLE2, POLR1D, POLR1F, POLR2D, POLR2J, POLR2K, POLR3F, POLR3G, POLR3H, POP7, POTEB, POTED, POTEE, POTEF, POU4F2, POU5F1, PPAT, PPFIA4, PPIA, PPIC, PPIL6, PPP1R2, PPP3CC, PRAMEF12, PRB2, PRDX4, PRELID3B, PRPS1, PRPS1L1, PRR29, PRR7, PRSS1, PRSS35, PSAP, PSMA2, PSMD7, PSMG4, PSORS1C1, PTF1A, PTGES2, PTP4A3, PTPRD, PTPRF, PTRH1, PTTG1IP, PZP, QRICH2, QTMAN, RAB22A, RAB26, RAB40B, RAB5IF, RABGAP1L, RAD18, RAE1, RALA, RALBP1, RAPGEF3, RARRES1, RASAL1, RASGRP3, RASSF7, RBBP8NL, RBM4B, RBMX, RBP4, RDH5, REP15, RFC2, RFT1, RGPD5, RGS11, RHEB, RHOT2, RIC1, RIC8A, RINT1, RIOK3, RNASEH1, RNASET2, RNF103, RNF11, RNF113A, RNF113B, RNF125, RNF126, RNF157, RNF207, ROR1, RPGRIP1, RPL10L, RPL27, RPL30, RPL35, RPL36, RPL39, RPS19BP1, RPS6KL1, RPS7, RRBP1, RRP15, RTF2, RUMY1, S100A16, SACK1B, SAMD9, SCCPDH, SCIN, SCML2, SCML4, SCN1A, SCNN1A, SCRN3, SDE2, SDHAF3, SEC22B, SEC31A, SEMA3G, SEMA4B, SEMA5B, SERPINB6, SERTAD4, SEZ6L2, SF3B3, SF3B6, SGCZ, SGMS1, SH3BGRL2, SH3PXD2A, SHISA3, SHROOM2, SHROOM4, SIGIRR, SIPA1L2, SIX5, SKA2, SLBP, SLC12A5, SLC16A7, SLC18A1, SLC18B1, SLC22A11, SLC22A15, SLC23A3, SLC25A15, SLC25A17, SLC25A21, SLC25A26, SLC25A40, SLC27A6, SLC2A8, SLC2A9, SLC30A9, SLC35A1, SLC35B1, SLC38A11, SLC4A1, SLC5A6, SLC6A19, SLC6A4, SLC7A2, SLC7A3, SLC7A6, SLCO2A1, SLCO6A1, SLITRK6, SMAD7, SMCO3, SMCO4, SMG6, SMIM43, SMPD3, SMYD3, SNRPA1, SNTB2, SOHLH1, SORD, SP3, SP6, SPATA20, SPEF2, SPG21, SPIN2B, SPINK6, SPMIP8, SPRED1, SPRYD3, SPSB3, SPTA1, SPTBN1, SRPK2, SRPX2, SRRD, SRRM4, SSBP1, SSBP4, SSX2IP, STARD3NL, STAT2, STEAP2, STIM1, STK25, STK32C, STOML2, STPG1, STRIP2, STX7, SUCLA2, SUV39H2, SV2B, SVOP, SYAP1, SYNPO, SYP, SYT15, SYT9, SYTL4, TAAR1, TAF5L, TANGO6, TAS1R2, TBC1D5, TBK1, TBX15, TBX3, TCEAL5, TCP11L2, TELO2, TENT5A, TFF2, TGDS, TGFBRAP1, TGM7, THAP10, THAP11, THAP5, THBS3, TIMM10, TIMM50, TLE4, TM4SF4, TMEM115, TMEM175, TMEM201, TMEM208, TMEM243, TMEM25, TMEM263, TMEM31, TMEM35A, TMEM38B, TMEM60, TMEM68, TMLHE, TMUB1, TNFRSF14, TNFRSF6B, TNFSF10, TNNI3, TOMM22, TP53RK, TPBG, TPCN1, TPD52L2, TPH1, TPM1, TRAM2, TRAPPC2L, TRIM21, TRIM23, TRIM24, TRIM34, TRIM37, TRIM42, TRIML1, TRMU, TRPM4, TSNAX, TSPAN13, TSPAN15, TSPAN3, TSSC4, TTC17, TTL, TTLL10, TUBB2A, TXNRD1, U2AF1L4, UBA6, UBA7, UBE2V2, UCK2, UFSP1, UGDH, UGT1A8, UGT2B15, UNC13B, UNC5B, UQCC4, UROS, USP4, UTP18, UVRAG, VAC14, VAT1L, VCL, VLDLR, VNN1, VPS37A, VPS52, VPS9D1, VTCN1, VWDE, VWF, WAC, WAPL, WASHC1, WBP1L, WDCP, WDR12, WDR36, WDR4, WDR89, XIRP2, XTBD1, YEATS4, YIPF1, YIPF7, YJU2B, YTHDF1, ZBTB21, ZBTB4, ZBTB7C, ZCWPW2, ZDHHC13, ZDHHC4, ZFP1, ZFP36L1, ZFP64, ZGPAT, ZMIZ1, ZMYND12, ZNF132, ZNF195, ZNF248, ZNF3, ZNF302, ZNF334, ZNF33A, ZNF362, ZNF396, ZNF398, ZNF433, ZNF473, ZNF488, ZNF496, ZNF593, ZNF800, ZNHIT3, ZRANB1, ZSCAN25, ZSWIM1, ZXDC
Column: Table_9.xlsx-Sheet1-Supplementary_table_9_prognostic_related_genes_based_on_DFS
Caption: prognosis-related genes based on DFS were identified in patients from the GSE56699 dataset ( **Supplementary Table 9**)  Click here for additional data file

Paper: PMC9729334
